Paper: PMC9138157 (part 2 of 2)
Gene lists read by software from the paper's tables and supplementary files (Rummagene). Names were converted to human gene symbols, whatever the organism studied; row order is not kept.

Column: peerj-10-13250-s008.docx-0-Gene_symbol
Caption: differential DHSs, differential H3K27ac peaks, and differential gene expression (Fig. 4C, Fig. S1 and **Table S8**)  The functions of 20 genes in Fig. 4C  Click here for additional data file
Genes (19): ACSS3, ARHGAP26, ARHGEF3, BANP, COL5A1, CRYM, EBF3, FKBP5, HPGD, LDB2, MAML2, NR1D1, PDE4B, PLD1, QTMAN, RAPGEF5, RYR2, SPIDR, STAT3

Column: peerj-10-13250-s007.xlsx-Up-regulated_genes_in_SAT-Up-regulated_genes_in_SAT
Caption: 736 up-regulated genes in SAT and 1,048 up-regulated genes in VAT (Fig. 4A and **Table S7**)  Up-regulated genes in SAT and VAT  Click here for additional data file
Genes (727): AACS, ABAT, ABHD4, ACAA1, ACAA2, ACER3, ACP4, ADA2, ADAMDEC1, ADAMTS17, ADCY2, ADCYAP1R1, ADGRL1, ADSS1, AGPAT1, AIFM2, AJUBA, AKAP7, ALDH3B2, AMOTL1, AMOTL2, ANAPC15, ANGPT1, ANGPT4, ANGPTL5, ANKRA2, ANKRD53, APCDD1, APCDD1L, APOD, AQP10, ARHGAP33, ARHGEF28, ARHGEF39, ARL14EPL, ASF1B, ASPM, ATAD5, ATG14, ATG2A, ATOSA, ATP4A, ATP6V1G1, ATP8A2, ATP9B, AXDND1, AZU1, B3GNT4, B4GALT7, BAIAP2L1, BCAR3, BCL7A, BCLAF1, BCO1, BEST2, BEX4, BICD1, BMAL2, BOC, BORA, BRD8, BUB1, C11orf58, C14orf39, C17orf67, C1QTNF6, C2CD2, C5, C6orf132, C6orf163, CACNG1, CADM2, CALB1, CAMK2B, CAMK2G, CAPN8, CATSPERE, CATSPERQ, CBFA2T2, CBLC, CBLN3, CBR3, CBX2, CCDC120, CCDC62, CCDC80, CCDC87, CCL8, CCNB1, CCNF, CDH18, CDKL3, CDO1, CDR2, CECR2, CENPE, CENPF, CEP152, CERS3, CES1, CES5A, CFAP161, CHAD, CHAF1A, CHAF1B, CHPF2, CHST1, CIMIP7, CIRSR, CLCN4, CLDN11, CLSPN, CMTR1, CMYA5, CNTNAP1, COL16A1, COL18A1, COL21A1, COL3A1, COL4A4, COL5A1, COL6A1, COL6A2, COL6A3, COL8A1, COL8A2, COQ8A, CPXM1, CRABP2, CRACD, CRAT, CRIM1, CRY2, CRYM, CTDSPL, CTH, CTIF, CTNNBIP1, CXCL12, CXCL14, CYBC1, CYBRD1, CYP26B1, CYP4B1, DAB2, DAPL1, DCLK3, DDIAS, DGKB, DHCR24, DHX38, DHX9, DIAPH3, DIRAS1, DLAT, DLEC1, DLGAP3, DNAH17, DNAJC7, DOT1L, DPP10, DPP9, DRD2, DRD3, DTL, DTX1, DUSP10, DVL3, E2F8, EBF3, ECHDC2, ECHDC3, ECT2, EGFL6, EGFL8, EGFLAM, EGLN1, ELANE, ELOVL2, EMILIN3, EML6, EN1, ENGASE, ENOSF1, EPHX2, EPN1, ERICH6, ERMARD, ESPL1, ETFDH, ETV4, EVC, EVL, EWSR1, F2RL2, FAM114A1, FAM124B, FAM168B, FAM20A, FAM240A, FAM76B, FAT2, FBLN7, FBRSL1, FBXL4, FBXL6, FBXO21, FDFT1, FGFR2, FHIP2B, FIGN, FITM2, FKBP8, FNDC1, FOXA3, FOXF2, FOXM1, FOXP2, FRZB, FSCN1, FUBP3, FZD10, G6PD, GABRE, GAREM1, GARNL3, GAS2L2, GASK1B, GDF10, GFI1B, GFRA2, GGH, GHRHR, GLIPR1, GLP2R, GNAO1, GNB4, GOLGA5, GPAT4, GPIHBP1, GPM6B, GPR19, GREB1L, GRIA3, GRIN2C, GRINA, GSAP, GSN, GSR, GTF2F2, GUSB, H1-0, H1-2, H1-4, H2AC20, HAP1, HAPLN3, HAUS5, HAUS7, HCAR1, HIC2, HJURP, HMCES, HMG20B, HMGB2, HMGCLL1, HNRNPLL, HOXA7, HOXD10, HOXD11, HOXD8, HPSE, HPSE2, IBSP, IDH3G, IDI1, IFFO1, IFT38, IGFBP5, IGFBPL1, IKZF1, IL34, INCENP, INHBA, INPP5K, IRF8, IRX1, IRX2, IRX3, IRX5, IYD, JAM3, JCAD, KAZN, KCNA1, KCNC1, KCNJ3, KCNK12, KCNK2, KCNMA1, KCNS3, KDM3A, KDM4B, KERA, KIAA1328, KIAA2013, KIF11, KIF14, KIF18B, KIF20A, KIF2C, KIFC1, KLF10, KLF11, KLHL10, KLHL40, KNTC1, KRT24, LAMTOR1, LAYN, LCN10, LGALS2, LGI4, LHX2, LMF2, LMNTD1, LMX1B, LPIN3, LRFN4, LRGUK, LRIG3, LRP8, LRRC8B, LSP1, LSS, LTO1, LZTS3, MAD2L2, MAGEL2, MAL2, MAML2, MAN2C1, MAP1A, MAP4K3, MAP7, MAPKAPK5, MAPRE3, MARCHF4, MARCHF5, MARCHF8, MASP1, MASTL, MCM3, MCM5, MCOLN1, MDH1, MEF2A, MELK, METTL17, MFAP3L, MGAM, MGST3, MICU3, MKNK1, MLC1, MLIP, MME, MMS22L, MNT, MORN1, MORN3, MPZ, MPZL2, MSS51, MST1R, MSX2, MT-CYB, MT-ND1, MT-ND2, MT-ND3, MT-ND6, MTARC2, MTMR1, MTMR10, MTSS2, MUL1, MYBL2, MYL3, MYL5, MYLIP, MYO1F, MYO7B, MYOC, NAP1L5, NAPA, NAV3, NCAM2, NCAPD2, NCAPG, NCCRP1, NCKAP5L, NCOR2, NDC80, NEDD4L, NEDD9, NEGR1, NEK10, NEK2, NEK3, NFATC1, NFIX, NID1, NID2, NIPAL2, NKAIN2, NKX3-2, NPDC1, NPRL3, NQO1, NR1D1, NRAP, NRDE2, NT5C3B, ODAD2, OPRL1, OR52W1, OSGIN2, P2RX6, P2RY14, P4HA3, PAPLN, PARP12, PC, PCLAF, PCOLCE, PDE4B, PDE6A, PDGFRB, PEBP4, PENK, PEX5L, PFKFB1, PGAM2, PGD, PHF7, PHGDH, PHKG1, PHKG2, PHRF1, PHYKPL, PID1, PIGO, PIGV, PIK3CD, PIK3IP1, PIM3, PISD, PITHD1, PIWIL2, PKIA, PLAA, PLBD2, PLD4, PLEKHF1, PLEKHH2, PLK1, PLPP7, PLSCR3, PMAIP1, PMS2, PNPLA3, PNRC1, POLQ, POSTN, POU3F3, PPAT, PPT2, PRDM7, PRL, PRR11, PRR12, PRRX1, PRRX2, PRSS27, PRTN3, PRXL2C, PSAT1, PSMC1, PTCH1, PTGFR, PTGFRN, PWWP3A, PYGB, RAB28, RAB40B, RAD51AP1, RAP2B, RASD2, RASGEF1A, RASSF10, RBM22, RBM25, RBM3, RCAN2, REC8, RECQL5, REEP1, REM2, REXO2, RFC4, RFC5, RGS14, RGS16, RGS5, RGS7BP, RIMKLA, RIMS3, RINL, RLBP1, RNASEH2B, RND3, RNF128, RNF144A, RNF144B, RNF150, RNF207, RNF220, RNF26, RNF5, RNPEP, RPA1, RPGRIP1, RPUSD1, RTTN, RUSF1, RXFP2, RXFP4, RXRA, RYR2, S100A4, S1PR3, SACK1D, SCAND1, SCD, SCEL, SCGB1A1, SCN9A, SEC14L5, SEC16B, SELENOM, SEPHS1, SERINC2, SERTAD4, SEZ6L, SFRP4, SFSWAP, SFXN1, SGK2, SGO1, SGO2, SH3RF1, SHCBP1, SHISA4, SIAH1, SIGLEC1, SIRPB2, SIX1, SIX2, SLC10A4, SLC15A1, SLC16A1, SLC16A2, SLC16A6, SLC17A5, SLC25A13, SLC25A16, SLC25A45, SLC26A9, SLC29A1, SLC2A5, SLC2A7, SLC35A4, SLC36A1, SLC36A3, SLC36A4, SLC3A2, SLC48A1, SLC7A4, SLCO2B1, SLCO3A1, SLCO6A1, SLITRK6, SLTM, SMIM2, SMIM8, SMOC1, SMPDL3A, SNRNP70, SNX29, SNX33, SNX4, SOD1, SORCS3, SP5, SPATA2, SPATA21, SPI1, SPINK4, SPMIP11, SPNS1, SPOCK1, SPTBN2, SRD5A2, SREBF1, SRMS, SRRM1, SRRM4, SRSF11, SRXN1, SSR3, SSX2IP, ST8SIA1, ST8SIA5, STAR, STEAP4, STMN2, STOML1, STOX2, STRN4, STXBP2, SULF2, SULT2A1, SUV39H1, SV2B, SYCP2, SYT13, TACSTD2, TAF1D, TANGO2, TAS1R1, TBC1D20, TBXA2R, TCF7, TENM1, TERF1, TGFB2, THBS4, TICRR, TM2D2, TMEM176A, TMEM181, TMEM182, TMEM232, TMEM255A, TMEM79, TNMD, TNNT3, TNS1, TNS4, TOM1L2, TOP2A, TPRG1, TRAF3IP2, TRAIP, TRIM66, TROAP, TRPC5, TRUB1, TSKU, TSNAX, TSPYL2, TTC38, TTK, TUBA8, TULP3, UBALD2, UBE2C, UCP3, UHRF1, ULK1, UNC5A, UNC5D, UROC1, USP13, USP5, VAT1L, VGLL3, VMAC, VPS11, VPS37A, VPS39, VSIG2, WASF3, WBP2, WDR11, WDR81, WFS1, WIPI1, WSCD1, YKT6, ZBED1, ZBP1, ZBTB47, ZC3H6, ZDHHC7, ZER1, ZIC1, ZIC4, ZMIZ2, ZNF205, ZNF219, ZNF326, ZNF358, ZNF362, ZNF365, ZNF395, ZNF408, ZNF462, ZNF618, ZNF628, ZNF652, ZNF672, ZNF687, ZNF711, ZNF740, ZP2, ZPLD1

Column: peerj-10-13250-s007.xlsx-Up-regulated_genes_in_VAT-Up-regulated_genes_in_VAT
Caption: 736 up-regulated genes in SAT and 1,048 up-regulated genes in VAT (Fig. 4A and **Table S7**)  Up-regulated genes in SAT and VAT  Click here for additional data file
Genes (1034): AANAT, ABCD2, ABCE1, ACKR1, ACKR2, ACOT9, ACP5, ACRBP, ACSL4, ACSS3, ACTA2, ACTG1, ACVR1C, ACVRL1, ADAM10, ADAMTS1, ADAMTS15, ADAMTS16, ADAMTS3, ADAMTS6, ADAMTS9, ADAMTSL5, ADCY4, ADGRD1, ADGRE5, ADGRG6, ADGRL3, ADGRL4, ADORA3, ADRA2C, ADRB1, AFAP1, AGMO, AGT, AHR, AHSA1, AIP, AK5, ALAS2, ALCAM, ALDH1A2, ALDH1A3, ALOX12B, ALPL, ALX1, AMBN, AMMECR1L, ANGEL2, ANGPTL1, ANKRD22, ANKRD27, ANKRD50, ANPEP, AP2B1, APH1B, AREG, ARHGAP18, ARHGAP26, ARHGAP31, ARHGAP39, ARHGEF3, ARHGEF38, ARID3C, ARID5B, ARL13B, ARL15, ARL4D, ARMCX2, ARSK, ARV1, ASB9, ATAT1, ATF1, ATF3, ATG4C, ATM, ATP11C, ATP2B2, ATP8A1, ATP8B1, ATP8B4, AVPR2, B3GALNT1, B3GALNT2, B3GALT6, B3GAT1, B3GNT6, B4GALT5, B9D2, BACH2, BAG2, BANP, BATF3, BAZ1A, BBS12, BCL10, BCORL1, BDKRB1, BDKRB2, BDP1, BEST3, BEST4, BIRC3, BLTP1, BLZF1, BMP3, BMP7, BMS1, BRCA1, BRWD1, BRWD3, BTNL9, C19orf44, C1QBP, C22orf23, C2CD3, C3orf18, C5AR1, C7, C9orf152, CA3, CAB39L, CACHD1, CACNA1I, CALCOCO2, CALCRL, CALHM5, CALR, CAMK1, CAND1, CAPRIN1, CASKIN2, CASP10, CAVIN2, CBLB, CCBE1, CCDC117, CCDC126, CCDC136, CCDC39, CCDC81, CCDC82, CCDC85A, CCDC9B, CCL19, CCL21, CCN1, CCN3, CCN4, CCNA1, CCND1, CCND2, CCNP, CCSER1, CCT2, CCT4, CD163, CD1E, CD200R1, CD22, CD248, CD53, CDC20, CDC42EP4, CDH19, CDH2, CDH6, CDH8, CDK19, CEBPB, CEBPD, CEP41, CEP83, CEPT1, CHI3L2, CHIA, CHM, CHMP7, CHORDC1, CHRM2, CHST3, CIMIP2B, CISH, CLEC14A, CLEC3B, CLIC5, CLK1, CLPS, CLTC, CMKLR1, CMTM3, CMTR2, CNN1, CNN3, CNPY3, CNTN4, CNTN6, COG4, COL14A1, COL28A1, COL6A6, COLGALT1, COX7A1, CPNE5, CPZ, CREB5, CRELD1, CREM, CRIP3, CSNK1G1, CSTF2, CTHRC1, CTSF, CTSS, CTTNBP2NL, CXCL11, CXCL2, CYP1B1, CYP21A2, CYP26C1, CYP8B1, CYSLTR2, CYTIP, CYYR1, DAB2IP, DACH1, DARS2, DAXX, DBN1, DCAF1, DCAF12, DCAF7, DCBLD1, DCC, DCLK1, DCPS, DCT, DCUN1D4, DDI2, DDIT4, DDX17, DDX39B, DDX50, DEDD2, DENND2A, DESI2, DFFA, DGKH, DIO1, DIPK2B, DKK3, DLC1, DLL1, DLL4, DLX3, DMTF1, DNAAF9, DNAJC1, DNAJC9, DND1, DNMT1, DOCK10, DOCK4, DOCK6, DOK4, DPH5, DPT, DPYSL3, DRG1, DUSP1, DUSP16, DYNC1I2, DYNLL1, DYNLL2, DZIP3, EDAR, EDNRB, EED, EEIG2, EFHD1, EHBP1, EHD3, EHD4, EIF1AD, EIF4A1, EIF4A2, EIF4G2, EMCN, EMP2, ENC1, ENPP1, ENPP6, ENSA, ENTPD1, ENTPD5, EPHB2, ERAP1, ERRFI1, ESF1, ETS1, EVA1C, EXOC4, EXOC6, EYA3, F2R, F2RL1, F8, FAM110D, FAM124A, FAM131C, FAM167B, FAM20B, FAR1, FAR2, FASTKD1, FBLN5, FBXL16, FBXO32, FDPS, FDX1, FEM1B, FER, FERMT1, FFAR4, FGF1, FGF18, FGF2, FGFR4, FILIP1, FILIP1L, FKBP4, FKBP5, FLNC, FLT1, FMNL3, FMO1, FMO4, FOS, FOSL2, FPGT, FRYL, FSTL3, FUCA2, G0S2, G3BP1, GABRB1, GABRB3, GAL3ST1, GALNT16, GALNT18, GALNT7, GARIN1B, GATA6, GCA, GCM1, GCNT1, GCNT3, GDF6, GDI1, GEM, GFPT2, GGCX, GIMAP4, GIPC3, GJA1, GJA5, GJB6, GJC1, GOLGA3, GPBP1, GPC1, GPR4, GPRC5A, GPRC5B, GPX3, GREM1, GRIA2, GRK5, GRPEL2, GTF2A1, GTF2A1L, GUCY1A2, GVQW3, GYS2, HACL1, HAND2, HBB, HCRT, HDAC1, HEATR4, HELB, HENMT1, HERC4, HES2, HEY1, HGFAC, HIF1A, HIGD1C, HIKESHI, HILPDA, HMCN1, HMCN2, HMGCR, HNRNPU, HOMER1, HOXA10, HOXA5, HOXC10, HPGD, HSP90B1, HSPA12A, HSPA4, HSPA5, HSPA8, HSPB1, HSPD1, HSPE1, HSPH1, HTD2, HYAL2, HYCC2, HYOU1, IER5, IFNAR1, IFT25, IFTAP, IGF1R, IGFBP2, IGFBP4, IGSF10, IKZF2, IL17RB, IL1R1, IL1R2, IL33, IL6, ILDR2, INHBB, INTS3, INTS7, IPO11, IPO7, IRF2BP2, ITGA1, ITGA11, ITGA4, ITGA5, ITGB3, ITGB8, ITPR1, ITPR2, ITPRIPL1, IWS1, JADE3, JAM2, JDP2, JMJD6, JPH4, JRKL, KANK3, KAT2A, KBTBD6, KCNJ2, KCNJ8, KCNRG, KCTD19, KCTD21, KHDC4, KIAA0408, KIAA1755, KIF3A, KIRREL3, KITLG, KLB, KLF2, KLHL2, KLHL3, KLHL33, KMT5B, KPNA5, KRABD3, LAMA3, LAMC2, LARS1, LCK, LDB2, LEO1, LEPROT, LFNG, LHFPL2, LHFPL5, LIFR, LINGO1, LIPC, LMNB2, LMOD1, LONRF1, LONRF3, LPCAT2, LRRC1, LRRC32, LRRC66, LRRC70, LSM6, LTBP1, LUZP1, LVRN, LY9, LYAR, LYSMD3, MAFF, MAN1A1, MANF, MAP1B, MAP2, MAP2K1, MAP3K11, MAP3K6, MAPK14, MARCHF3, MAT2A, MATCAP1, MATN4, MBP, MCAM, MCL1, MCU, MDFIC, ME2, MEGF6, MEIS1, MEN1, MEOX1, MEOX2, MEPCE, MESP2, METAP1, MEX3C, MFAP5, MGAT4A, MIER3, MINDY2, MINDY3, MLXIP, MMD, MMP27, MMRN2, MNDA, MOCOS, MORC3, MROH2B, MRPL50, MRPL57, MRPS21, MSH3, MTO1, MUS81, MYADM, MYBPH, MYH13, MYH8, MYO1E, MYOCD, MYOF, MYOM1, NAB2, NABP1, NALF1, NCBP2, NCDN, NDE1, NDNF, NDST4, NDUFAF1, NDUFB2, NEDD4, NES, NEXN, NFIL3, NFYA, NIP7, NIPA1, NIT1, NMRK2, NOA1, NOC3L, NOTCH4, NOVA2, NOX4, NOX5, NPAS3, NPEPPS, NPL, NPNT, NPR3, NPTX1, NPTX2, NR2E3, NR4A3, NRDC, NRG1, NTN1, NTRK2, NUFIP2, NYAP2, OGT, OLFM3, OR6K6, OR6N2, OSMR, OSR1, P2RX3, P2RX7, P2RY8, P4HA1, P4HA2, PAFAH2, PALM2AKAP2, PAMR1, PAN2, PAPPA, PAQR9, PARD6B, PARP14, PBRM1, PBX3, PCDH7, PCDH9, PCSK5, PCSK6, PDE10A, PDE5A, PDE7B, PDGFB, PDGFD, PDK4, PDLIM5, PDZRN4, PEG3, PELO, PEX11A, PGM3, PGR, PHLDA1, PHLDA2, PI15, PI16, PIBF1, PIK3CG, PITX1, PKDCC, PKN2, PKNOX1, PLA1A, PLCB3, PLCH2, PLD1, PLEKHS1, PLIN4, PLOD2, PLOD3, PLXDC1, PNPLA6, POGLUT3, POLR1A, POLR3B, PPARG, PPFIBP1, PPID, PPM1K, PPP1R42, PPP2R5B, PPP4R3B, PPRC1, PREPL, PREX2, PRKRA, PRMT1, PRMT2, PRNP, PROB1, PRR5L, PRRG2, PRSS57, PTCH2, PTER, PTGER3, PTGS1, PTN, PTPN4, PTPRB, PTPRD, PTPRF, PTPRQ, PTX3, PXDN, PYCARD, QSER1, QTMAN, RAB11FIP4, RAB20, RAB25, RAB27A, RAB3C, RAG2, RAI14, RALGAPA2, RALGPS2, RAPGEF3, RAPGEF5, RARRES2, RASGRP2, RASIP1, RASSF1, RASSF9, RBBP5, RBL2, RBM14, RBM6, RCBTB2, RCHY1, RERG, RET, REXO4, RFK, RFX1, RFX3, RGS1, RGS17, RGS18, RGS2, RHOBTB1, RHOU, RIMS1, RIPK3, RIPOR3, RNF111, RNF17, RP2, RPH3A, RPH3AL, RPL35A, RPL7L1, RPRM, RPS3, RPS6KA3, RRH, RRP12, RRP15, RRP36, RSPO1, RSRC2, RSRP1, S100A10, S100A14, SACM1L, SAMHD1, SAP30L, SAT1, SCN2B, SCN3A, SCN7A, SEC23IP, SELL, SELP, SEMA3B, SEMA3F, SEMA3G, SEMA4F, SEMA6B, SEMA7A, SERPINB8, SERPINE1, SERPINF1, SERPINH1, SERPINI1, SERTAD1, SERTM1, SETDB2, SFRP2, SGK3, SGMS1, SH2B2, SH3RF2, SH3TC2, SHANK3, SHCBP1L, SHLD1, SHLD2, SHPRH, SHROOM4, SKIL, SLC16A12, SLC17A8, SLC1A5, SLC22A13, SLC25A27, SLC27A4, SLC27A6, SLC35A5, SLC35F2, SLC38A2, SLC39A10, SLC39A14, SLC44A5, SLC51A, SLC5A3, SLC7A10, SLC8A1, SLC9B2, SLCO2A1, SLF2, SLIT1, SLIT3, SLITRK4, SMARCAL1, SMIM26, SMPD2, SMPX, SMTN, SNAI1, SNAPC3, SNX12, SOAT1, SORBS2, SORL1, SOX17, SOX18, SPATA2L, SPEF1, SPIDR, SPMAP1, SPRY1, SPRY2, SPRY3, SPTLC2, SRGN, SRL, SRPX, SRSF3, SRSF7, ST3GAL2, ST3GAL4, STAT3, STIP1, STK38L, STK39, STMN4, STX11, STXBP5L, SUGT1, SWT1, SYNE2, SYNPO2, SYT11, SZRD1, TACR1, TADA3, TAF13, TAF1B, TAF4B, TAGLN, TAL1, TASOR, TBC1D5, TBC1D8B, TBX18, TBX3, TCF23, TCIM, TCN1, TCN2, TEK, TENT5A, TENT5C, TEP1, TES, TGFB1, TGFB1I1, TGM2, THAP1, THAP9, THBS1, THBS3, THNSL1, THRB, THUMPD3, TIA1, TINF2, TLE1, TLNRD1, TLR10, TLR2, TLR3, TM2D1, TM4SF18, TMC7, TMCC3, TMEM100, TMEM140, TMEM170A, TMEM185B, TMEM204, TMEM26, TMEM44, TMEM88, TMOD3, TMTC1, TNFAIP1, TNFRSF11A, TNFRSF12A, TNFRSF17, TNFSF9, TNKS2, TOB2, TOMM7, TP53, TPM1, TPM2, TPPP, TPPP3, TRAF1, TRAK2, TRIB2, TRIM45, TRIM47, TRIOBP, TRIP10, TRIR, TRPC6, TSC22D1, TSC22D2, TSC22D3, TSLIG3A, TSPAN12, TSPAN13, TSPAN5, TTC16, TTC23, TTC27, TTC31, UAP1, UBA6, UBASH3B, UBD, UBE2QL1, UBE2S, UBE3A, UBQLN4, UGDH, UGGT2, UGP2, UHRF2, UPF2, USHBP1, USP14, USP31, USP9X, UST, UTP20, UTP6, UTRN, VASH2, VASP, VCL, VEGFD, VIRMA, VPS45, VSIR, VWA1, WASHC4, WDCP, WDR47, WDR89, WDR93, WEE1, WNT16, WNT2B, WNT5B, WT1, XBP1, XPO1, YEATS2, YWHAH, ZBTB11, ZBTB16, ZBTB33, ZBTB38, ZBTB40, ZBTB45, ZCCHC2, ZFP30, ZFP36L2, ZFP82, ZFP90, ZFYVE16, ZHX2, ZNF106, ZNF140, ZNF146, ZNF165, ZNF175, ZNF200, ZNF217, ZNF235, ZNF239, ZNF248, ZNF260, ZNF283, ZNF287, ZNF322, ZNF366, ZNF394, ZNF407, ZNF461, ZNF467, ZNF470, ZNF484, ZNF518A, ZNF613, ZNF654, ZNF660, ZNF662, ZNF667, ZNF683, ZNF692, ZNF793, ZNF84, ZNF862, ZNF891, ZRSR2, ZSCAN16, ZSWIM3, ZUP1
